Gene lists read by software from the paper's tables and supplementary files (Rummagene). Names were converted to human gene symbols, whatever the organism studied; row order is not kept.

Genes (7): RUNX1, COL1A1, SOX9, GAPDH, ACAN, COL2A1, COL10A1
Column: 40634_2020_228_MOESM2_ESM.docx-0-Gene_symbol
Caption: method. The expression levels of each target genes were represented by the calculated value (**2**)  Additional file 2: Supplemental Table 2. Taqman assay list

Paper: PMC7060980
